Source: Rummagene, which extracts columns of genes from supplementary tables. Genes are given as human symbols even where the study used another organism, and not in the table's order.

Genes (18): AMPH APBB1IP BCL6 CNKSR2 DDX17 DENND2B DIAPH1 DOK3 ENAH LZTS2 MBIP PHF8 PRAM1 RIMS2 SHKBP1 SKAP2 TACC3 TUFT1
Column: main.nxml--Unnamed_0
Caption: distinct GFP-Grb2 spots. All other genes resulted in smaller punctate structures (Fig. 1b and **Table 1**)  GO localization and GO function of 19 GFP-Grb2 localization hitsAMPHAPBB1IPBCL6CNK2DDX17DIAPH1DOK3ENAHLZTS2MBIPPHF8PRAM1RIMS2SHKBP1SKAP2ST5TACC3TUFT1Usp33

Genes (17): APBB1IP BCL6 CNKSR2 DENND2B DIAPH1 DOK3 ENAH LZTS2 MBIP PHF8 PRAM1 RIMS2 SHKBP1 SKAP2 TACC3 TUFT1 USP33
Column: mmc2.xls-Sheet3-Gene
Caption: (Amph, Rim2, and TACC3) show increased expression levels in lung cancer (Fig. 2b and **Supplementary Table 1**)  Supplementary Table 1Bioinformatic analysis of hits

Paper: PMC5240790
